Gene lists read by software from the paper's tables and supplementary files (Rummagene). Names were converted to human gene symbols, whatever the organism studied; row order is not kept.

Genes (12): BTLA, CD27, CD276, CD70, CTLA4, NECTIN4, PVR, PVRIG, SIRPA, TNFSF14, TNFSF18, VTCN1
Column: pcbi.1013270.s003.xlsx-Table-gene_id

Genes (44): ADORA2A, ARG1, BTLA, CD160, CD226, CD27, CD274, CD276, CD28, CD40, CD40LG, CD47, CD70, CD80, CD86, CD96, CTLA4, CYBB, FGL1, HAVCR1, ICOS, ICOSLG, IDO1, KLRC1, LAG3, LGALS9, NECTIN4, PDCD1, PDCD1LG2, PVR, PVRIG, SIRPA, SLAMF7, TIGIT, TNFRSF14, TNFRSF18, TNFRSF4, TNFRSF9, TNFSF14, TNFSF18, TNFSF4, TNFSF9, VSIR, VTCN1
Column: pcbi.1013270.s008.xlsx-Table-Gene

Genes (34): BTLA, CD160, CD226, CD27, CD274, CD276, CD28, CD40, CD40LG, CD47, CD70, CD80, CD86, CD96, CTLA4, CYBB, ICOS, ICOSLG, IDO1, KLRC1, NECTIN4, PDCD1LG2, PVR, PVRIG, SIRPA, SLAMF7, TIGIT, TNFRSF14, TNFRSF18, TNFRSF4, TNFSF14, TNFSF18, VSIR, VTCN1
Column: pcbi.1013270.s008.xlsx-Table-Protein_name

Paper: PMC12370198
